Paper: PMC12838889
Gene lists read by software from the paper's tables and supplementary files (Rummagene). Names were converted to human gene symbols, whatever the organism studied; row order is not kept.

Column: biomedicines-14-00128.nxml-Table_1-Gene_Name
Genes (7): IL6, SOX9, MMP1, MMP13, MT-CO2, GAPDH, NDUFAB1
